Paper: PMC8959886
Source: Rummagene, which extracts columns of genes from supplementary tables. Genes are given as human symbols even where the study used another organism, and not in the table's order.

Column: fphys-13-820349.nxml--Gene
Caption: and TLR-4 mRNA transcription compared to that in the control group (P ≤ 0.05; **Table 4**)  IL1-β, IL6, IL10, and TLR-4 mRNA expression at ED18 in spleen and cecal tonsils of layer and broiler embryos (Experiment I)IL1-βIL-6IL10TLR-4Cecal tonsils
Genes (5): IL10 IL6 MUC2 RPS13 TLR4
